Paper: PMC4349617
Source: Rummagene, which extracts columns of genes from supplementary tables. Genes are given as human symbols even where the study used another organism, and not in the table's order.

Column: 12859_2015_Article_463.nxml--Unnamed_1
Caption: Table **7**  The type of regulator and location of its protein product, as well as the related cancer of the genes in the 16-gene setEDN1CSNK1A1CCL15SF1PRKCB1MAST1ZAP70CCL16ELF5CDKN2AIPHDAC9GLI3FOXE1MAKTUBCREG1
Genes (13): CCL15 CDKN2AIP CREG1 CSNK1A1 EDN1 FOSB GLI3 HDAC9 MAK MAP3K19 MAST1 SF1 TUB

Column: 12859_2015_Article_463.nxml--Unnamed_4
Genes (12): BACH2 CCL16 CDKL5 CNTRL DCK ELF5 IL23A KLF12 KLF6 MAK MAP3K19 ZAP70

Column: 12859_2015_Article_463.nxml--Unnamed_0
Genes (14): CCL15 CCL16 CDKN2AIP CREG1 CSNK1A1 EDN1 ELF5 GLI3 HDAC9 MAK MAST1 SF1 TUB ZAP70
